Paper: PMC12065249
Gene lists read by software from the paper's tables and supplementary files (Rummagene). Names were converted to human gene symbols, whatever the organism studied; row order is not kept.

Column: 12884_2025_7672_MOESM1_ESM.pdf-24-GNG5
Genes (13): TCF7L2, ITGB1, CTDSP1, TMEM184C, RHPN2, IDH2, REV1, PFN2, TMSB4X, SLC25A15, EEF2, DUSP10, FOXN2

Column: 12884_2025_7672_MOESM1_ESM.pdf-24-L3MBTL3
Genes (13): MAPK8IP1, MBNL1, FRS2, CEP170B, KIF2A, EZR, PRKCI, KLHL28, GNG12, RAB30, MTA1, SMCO4, RBMS1

Column: 12884_2025_7672_MOESM1_ESM.pdf-24-ANKRD13C
Genes (13): ATP2B4, CDK5R1, PTPN4, ATP2C1, KLHL24, PDCD4, FOXO1, NCK2, RABGAP1L, SACS, BRMS1L, PNPT1, PCGF5

Column: 12884_2025_7672_MOESM1_ESM.pdf-24-LRP6
Genes (13): CLCN3, ENAH, PLEKHA5, COL25A1, KCNJ14, PHF3, AP3M1, ARHGAP21, GLRA3, TMED7, SESN1, DGCR2, PDCD6

Column: 12884_2025_7672_MOESM1_ESM.pdf-24-ARFGAP2
Genes (13): PDE4D, TCF12, RPS6KA3, CEP97, TAB3, SPRY3, CELF1, SRSF10, NCS1, FAT1, SMPD3, FCHO2, SIRPA

Column: 12884_2025_7672_MOESM1_ESM.pdf-24-PTDSS1
Genes (13): MAP3K2, KLHL23, DPP8, PKD2, GNAQ, GPCPD1, SEL1L, ARHGEF18, GPAM, MFAP3, HECTD2, KCTD2, RAB43

Column: 12884_2025_7672_MOESM1_ESM.pdf-25-DAGLA
Genes (42): FAM168A, EVI5, AAK1, ATP13A3, STK38L, PRKAR2A, DMXL1, TET1, SH3BGRL2, PRUNE2, ACVR2B, QKI, AJAP1, SIDT2, CERS6, PHF6, TAOK1, MED1, PRKACB, PPM1E, CELSR3, SLC6A6, NCKAP1, GMFB, RNF157, NRBF2, RAB8B, ITGB8, HBEGF, FLRT3, NR3C1, DAAM1, RORA, BNC2, DGKH, CSNK1G3, BRD4, SLC25A36, GNB1, SNCB, NRXN3, AMD1

Column: 12884_2025_7672_MOESM1_ESM.pdf-25-ABI2
Genes (42): RAPGEF5, NFE2L1, RAB6B, SOX6, ACTR2, PSD3, SKIL, CTTN, PEG10, ARCN1, FOXF2, SYT1, LHX1, ATF7IP, ERP44, LRCH2, LPP, KTN1, OSBPL8, AZIN1, AFF4, PLAGL2, CAND1, SPRED1, WHR1, NUFIP2, KAZALD1, REPS2, RASA1, FLOT1, JMJD1C, MED12L, SNX13, EPAS1, HLTF, RARG, PLCB4, RNF217, SP3, TRIQK, CNOT6L, ADCY6

Column: 12884_2025_7672_MOESM1_ESM.pdf-25-SGMS2
Genes (42): CUL5, CORO1C, GPC1, AK3, PREPL, GXYLT1, PHF21B, CLPTM1L, MAK, DCUN1D1, SPIN1, ADD3, PAN2, SLC39A1, DTNBP1, GLB1L, ADRA2C, CD2AP, FZD3, TMEM47, EGLN1, SPIN3, SC5D, FAM171A1, SETD7, NAGPA, CFL1, CHIC1, TNS3, BOD1L1, SLC2A8, SLC39A9, CHMP1A, BCL2L12, PC, SH3BP5, SLC1A1, APBA2, ROCK1, DENR, CACNA2D1, RASA2

Column: 12884_2025_7672_MOESM1_ESM.pdf-25-SLC35C1
Genes (42): FMR1, EGR3, TSPAN9, CCDC92, CBFA2T3, MISP, CNNM3, KLHDC10, PPM1L, SH3PXD2B, SNX17, BCAT2, TMEM115, PPP4R2, CHAMP1, TMEM198, AJUBA, ARF4, BRPF3, BNIP3, SLC33A1, GK, LCA5, FAM78A, INTS6, FAM167A, LRRC7, SPAG1, MEOX1, AVPI1, CTDSP2, PTAR1, PPP1R13L, MYO1D, SNX4, CAMSAP2, SEPHS1, DSG2, STOX2, FOXO3, CIAPIN1, OSBPL2

Column: 12884_2025_7672_MOESM1_ESM.pdf-25-SPAST
Genes (42): NAMPT, SNAP23, CERS2, ELL, KPNA3, PTPRG, CHST1, CEBPA, THBS2, MED14, LMTK1, ATOH8, PDGFRA, FXR1, PBX2, ANGPTL1, MET, TARBP1, L1CAM, ONECUT2, MBNL2, IGDCC3, DOCK9, NOVA2, REEP1, RMND5A, CCDC88A, SMAD7, PDZD8, TBXA2R, TRIM37, MYO19, ORC5, PCDH18, RFTN1, ACER3, RWDD4, TNS1, PFN1, MLX, SHOC2, PHF13

Column: 12884_2025_7672_MOESM1_ESM.pdf-25-FAM8A1
Genes (42): SCRT1, CSRNP3, COG3, HOOK3, PHIP, NUDT3, DOK4, PAFAH1B1, DIXDC1, PRRT3, THBS1, EEA1, ANKRD52, SYPL1, GNA13, ABHD13, DENND6A, CLOCK, MYO1C, SH3KBP1, DPY19L3, GRB2, MYB, SLITRK4, GIT2, CDC42BPA, JAZF1, KDELR1, CD47, RAB9B, DDAH1, HECW2, PAIP1, ANK3, CBX2, FEM1B, S100PBP, CCND3, CASP2, KLF15, TSPAN4, ARMC1

Column: 12884_2025_7672_MOESM1_ESM.pdf-26-APPL1
Genes (42): CEP250, RUNDC3B, ANKIB1, EIF3A, PPP1R9B, EIF4EBP2, FBXO27, DAB2IP, SLC30A7, RCC2, ABCA2, PLEKHA8, TMEM245, RAVER2, STARD13, PPP1R12A, ARHGAP29, SH3BGRL3, RALGPS1, CYB561, OCRL, ADAM10, LRP10, PIK3R1, FEM1C, PCMTD1, CHMP1B, SLC44A2, TMEM170B, PAN3, RPS6KA6, HES1, STAG1, SYNE2, CGGBP1, FGD4, C2orf72, KIAA0513, CCDC117, SLC7A8, MMP16, SPRY4

Column: 12884_2025_7672_MOESM1_ESM.pdf-26-CACNA2D2
Genes (42): CLCN5, TP73, EPHA3, PRKAA2, RAB23, TMOD1, PLEKHG3, DYRK1A, MLLT1, RAB10, N4BP1, RALGPS2, MAP1B, NLGN2, TCP11L2, PPM1F, KCNN3, ATP8A1, PKN2, MORC3, ELAVL2, KPNA1, ARID4A, AMOTL2, MYADM, SPEN, ARRDC3, SLC22A23, GCNT4, SESN2, RICTOR, FOXP2, ANLN, TRIM8, ADAM22, FAM91A1, FBXO41, SLC43A2, ACER2, TP53INP1, RDX, SEZ6L2

Column: 12884_2025_7672_MOESM1_ESM.pdf-26-FNBP1L
Genes (42): H6PD, BRWD1, RALGDS, PSME4, BRWD3, POU2F1, PLD1, ABLIM1, CNOT6, OGT, RGS5, DENND5B, BICD2, IGSF10, IER5L, SDC1, FAT3, RAPGEF6, PLOD2, GALNT2, NFIC, PARPBP, CRTC1, RNF44, PYGO2, ARHGDIA, QSER1, CDK6, PPP1R11, FIGN, RNF208, MRAS, LARP1, NF1, ATAD2B, SLC4A7, TENM4, RALGAPB, MCFD2, GJC1, RIMS3, TACC1

Column: 12884_2025_7672_MOESM1_ESM.pdf-26-ATXN1
Genes (42): SLC8A1, PHF12, FLNB, DDHD1, ALDH6A1, NUP153, SMARCA5, SOX15, RHD, LRRC8C, CHST10, NIPBL, NHS, ANXA11, PAFAH1B2, EIF5A2, CACNA1B, ASAP1, ALG9, SESN3, METTL8, TMEM229B, SOS1, SCN8A, BPTF, CYB561D1, NAP1L1, S100B, DCP2, CYLD, PPM1A, CHD6, PDK3, CHTF8, LAMTOR3, ARPC1A, CREB3L1, TBC1D12, INO80D, RAB3B, FOXN3, COL5A1

Column: 12884_2025_7672_MOESM1_ESM.pdf-26-TNRC6C
Genes (42): DCAF10, SPARCL1, LRRC58, MXRA7, ORC2, CDCA4, LYPD1, PSIP1, CCNE2, PIK3CB, IGF2BP2, GPN2, TIGD5, C6orf120, TIPARP, RBL2, RPUSD4, DPH1, RHOG, DESI2, CEP57L1, PURB, RAD9A, NFYC, RIC8B, DHX35, EMILIN3, CLPSL2, TEAD3, PPP2R5E, MRPS10, CCDC142, SERHL2, LYPD5, SENP1, RIMOC1, THAP11, RAB7A, TESK2, PLCH2, ELAC2, R3HDM1

Column: 12884_2025_7672_MOESM1_ESM.pdf-26-RAP1GDS1
Genes (42): CCP110, FUT2, ARC, RPAP1, RFX7, PLCXD2, PTEN, PDIA6, DNAJA2, CDKL1, C1orf116, PFKFB4, ENTREP3, NFATC2, ENG, ERMP1, POGLUT1, GPR153, KIF1B, KCTD5, SLC35E4, GNAO1, MSTO1, RNF41, SHC1, NR2C2, BIN3, KLF11, MEX3A, TRIM44, ARHGEF5, ENPP1, PDLIM1, PAX8, ABCF1, BSCL2, PIK3R5, PICALM, DISP2, CSNK1E, LITAF, PID1

Column: 12884_2025_7672_MOESM1_ESM.pdf-27-HELZ2
Genes (20): MSANTD1, PARP8, STK40, ST3GAL1, SNTB2, HCFC2, KAT6A, DHDDS, PDS5A, SYT5, CNTLN, FAM117B, MCPH1, RPS6KB1, PLEKHG2, CNOT8, LRRC14, TLL1, PADI2, BACE1

Column: 12884_2025_7672_MOESM1_ESM.pdf-27-CLDN5
Genes (20): DOCK1, CMTR1, ATXN2L, PIK3R3, PRKAA1, SERTAD4, KMT2C, FBXL20, SHANK3, CLN8, HK1, FMNL3, GLCCI1, PADI1, FBXO11, SYDE1, POLR2C, DRC8, ATM, SLC39A10

Column: 12884_2025_7672_MOESM1_ESM.pdf-27-SYP
Genes (20): DDX51, FER, MACF1, SLC9A8, BBX, TMEM64, MCOLN3, POM121, RTKN2, SLC26A1, RSBN1, ERI2, MRPS26, NUDC, DNMT3A, TMEM108, LZTS3, SIN3B, APOL6, HIPK3

Column: 12884_2025_7672_MOESM1_ESM.pdf-27-RAB3IP
Genes (20): C5orf22, ASXL1, ATF6, VMA22, ABHD2, NOTCH2, FERRY3, RGS9BP, PTGR2, LRRC27, PIAS2, CHRNA4, STRN, CDCP1, RPAP2, SCAI, NCAM2, TMEM164, SMAD2, PDCL

Column: 12884_2025_7672_MOESM1_ESM.pdf-27-SESTD1
Genes (20): LRP3, MGMT, SLC25A4, SERPINH1, OSER1, EFTUD2, SETX, TRDMT1, MRPS18C, FARSB, PIK3CA, EFHC1, GDF11, POLDIP3, C22orf39, LCORL, GPATCH2L, PPIL4, RPS23, DHX40

Column: 12884_2025_7672_MOESM1_ESM.pdf-27-AZI2
Genes (15): PCCA, CNTNAP1, PTPRF, MRPL43, PGAP1, SEMA3D, CPD, ASH1L, GTF2IRD1, RAP1B, MPZ, MYBL1, NPAS2, PFKFB3, SEC14L2
